Paper: PMC12864884
Gene lists read by software from the paper's tables and supplementary files (Rummagene). Names were converted to human gene symbols, whatever the organism studied; row order is not kept.

Column: 41598_2025_34675_MOESM1_ESM.pdf-20-TNF-_α
Genes (10): ABCB11, CYP7A1, MMP10, MMP14, MMP9, NR0B2, NR1H4, TIMP1, TJP1, TLR4
